Paper: PMC3314096
Gene lists read by software from the paper's tables and supplementary files (Rummagene). Names were converted to human gene symbols, whatever the organism studied; row order is not kept.

Column: v1.xml-Table_1-ID
Genes (53): MLLT10 FOSL2 LMAN1 HYCC1 SMARCC1 SLC19A1 GLRX3 ANK2 NF1 AKT2 KLF13 CREB1 NTRK2 BCL3 UNC13A IGFBP5 CDK6 ADRA1A CSF2RA FKBP4 SYK WASL MAP6 NOX1 EBI3 DOCK1 PTGS2 PIK3R1 CD8B ANXA1 LCAT IL23A LAMA5 STAT5B CDC42BPA STX3 AP3D1 ARHGAP32 PALLD ABCC4 IFNK PDPN ITGB1 CST3 KLK3 ARHGEF10 FKBP5 TOP2A IL9R PTK2 KCNJ5 SOCS1 CSNK1A1
